Paper: PMC10666847
Gene lists read by software from the paper's tables and supplementary files (Rummagene). Names were converted to human gene symbols, whatever the organism studied; row order is not kept.

Column: AIAN-26-723.nxml--Genetic_mutation_identified
Caption: (25 children) for optimizing anti-seizure medications. The results are depicted in the table below [**Table 3**]  Mutations and Precision Medicine AppliedPNPOSCN1ASCN2ASCN8AKCNQ2ATP1A2/1A3
Genes (5): KCNQ2 PNPO SCN1A SCN2A SCN8A
